Paper: PMC2973829
Source: Rummagene, which extracts columns of genes from supplementary tables. Genes are given as human symbols even where the study used another organism, and not in the table's order.

Column: ppat.1001177.s007.xls-Accession_numbers-Table_S4_Accession_numbers
Caption: of accession numbers for genes and proteins mention in this study are listed in **Table S4**  Accession numbers.(0.04 MB XLS)  Click here for additional data file
Genes (99): ACAD8, AIM2, AKIRIN2, ARHGAP19, AXIN2, BMP4, BOK, CARTPT, CBLB, CCL13, CCL14, CD2, CD48, CD63, CDC16, CDC7, CFLAR, CHUK, CLEC4A, CLIP1, CNP, CNTRL, COPS5, COX7C, CRIP2, CUBN, CXCL10, CXCR4, DNAJA2, DNAJB1, DUSP1, EDN3, ENG, EPHB4, ERBB4, FEZ1, FNBP1L, FOLR3, GDF10, GTF2F2, GZMB, HLF, HNF1A, HSPBAP1, IDE, IFIT1, IFITM1, IFNA2, IFNB1, IFNG, IFT27, IKBKG, IRF3, IRF7, ITGA2, KLRB1, LAIR2, LAMTOR3, LASP1, LGALS3BP, LRRFIP1, MARK2, MEP1A, MICA, MMP15, MRTFA, NECAB2, NOC2L, NUDT1, NXPH3, OGA, OXA1L, PDZD2, PHC2, PLA2G12A, PPIL2, PPP1CB, PRKCB, SAMD1, SELPLG, SERPINE1, SETD2, SIAH2, SOCS1, SPN, SPOCK1, STAT3, STK39, TARP, TBP, TLR2, TNFSF11, TP53I11, TRA, TRAF3, UBE3C, USP16, VEGFD, WSB2
